Paper: PMC6119505
Source: Rummagene, which extracts columns of genes from supplementary tables. Genes are given as human symbols even where the study used another organism, and not in the table's order.

Column: v1.xml-Table_1-Group
Genes (5): CLIC1, PRB3, GPANK1, C6orf47, BAG6
